Gene lists read by software from the paper's tables and supplementary files (Rummagene). Names were converted to human gene symbols, whatever the organism studied; row order is not kept.

Genes (26): ZDHHC5, ZDHHC8, ZDHHC18, ZDHHC15, PPT2, ZDHHC4, ZDHHC14, ZDHHC2, ZDHHC12, ZDHHC3, ZDHHC6, ZDHHC17, ZDHHC20, ZDHHC24, ZDHHC11, ABHD10, ZDHHC9, ZDHHC1, ZDHHC7, ZDHHC23, ZDHHC13, PPT1, ZDHHC22, ZDHHC21, ZDHHC19, ZDHHC16
Column: fimmu-16-1652741.nxml-Table_1-Enzyme

Genes (11): GSDME, TLR9, NLRP3, STING1, GSDMD, NOD1, GRK6, NOD2, MYD88, PARK7, TLR2
Column: fimmu-16-1652741.nxml-Table_2-Protein

Genes (19): CD36, RIPK1, MTDH, NOD2, TRPV2, PRDX6, STAT3, BACE1, NLRP3, MAVS, TLR9, SMPDL3B, NOS3, STING1, GSDMD, RRAS, MAP6, PEX11B, APP
Column: fimmu-16-1652741.nxml-Table_3-Aberrant_Protein

Genes (10): ZDHHC4, ZDHHC6, PPT1, ZDHHC12, ZDHHC3, ZDHHC21, ZDHHC5, ZDHHC2, ZDHHC7, FASN
Column: fimmu-16-1652741.nxml-Table_3-Regulatory_enzymes

Paper: PMC12433868
